Gene lists read by software from the paper's tables and supplementary files (Rummagene). Names were converted to human gene symbols, whatever the organism studied; row order is not kept.

Genes (1630): THAP3, CLDN19, DAPP1, PDK4, MED19, GPX2, SMIM3, LRRC61, PHF5A, CSTPP1, F11R, CRIP2, PNPLA8, NUP35, MAOA, MAP1B, PSAT1, HIP1R, CD24, IL13RA1, COL6A1, REEP3, GTF3C6, MRPS34, TFPI, VRK2, RARRES2, PLPP1, CKS1B, EPCAM, MDK, ITGB1, TWIST1, DSP, LIMK2, TUBA1C, VAV3, INPP5B, ANGPT2, ITGA3, NBPF14, MAGOHB, ATP1B1, YBX1, RHBDF2, BLCAP, BRCC3, AHNAK, ADGRG1, NOTCH2, NUBP2, BRD8, MRPS23, NKX3-1, TNFAIP8, LGMN, ATP1B3, MCM2, ZFP36L1, PITX1, KRT15, CLIC4, GMPS, ITM2B, POLB, NOL11, MYNN, RAE1, RHOB, CAPN2, TNFSF10, TSC22D3, LMBRD1, METAP2, COL5A2, ING4, ERBB3, CD59, C1S, MAGEA4, CCT5, RNASE4, TGFB1I1, AFF4, NID1, TNFRSF25, DNAJC11, MRPL3, LAPTM4A, PPCS, ZNF165, TOMM34, FMOD, BAP1, JUNB, NBPF10, SERINC2, SH3RF2, PHGDH, TMEM109, MAPRE2, IL6ST, MTFP1, EIF1B, RNF130, CASP6, XPOT, CFB, MRPS30, PKP1, NSUN2, XPO5, NFKBIA, UBB, CFD, PTDSS1, SELENOW, C1orf35, IGSF3, ZDHHC13, ILK, DNMT3A, CELSR2, STON2, ARHGAP17, CNTNAP3B, PTGR1, BYSL, FAABTP, TIMCC, HERC6, PEAK1, GCDH, SLC6A15, CPEB4, ZNG1B, GALNT15, C1orf198, CD63, SQSTM1, SORBS1, PCDHB2, C7, DNAJB9, ASAH1, NFYC, ANTXR2, GLG1, STX12, MCM4, CSRNP1, TTC39C, UBC, CXADR, SEMA3C, EBNA1BP2, RPS27L, LRPPRC, IRF6, EIF2B3, GGT5, MFSD2A, ARHGEF4, MOXD1, DCXR, TES, RCC2, VTA1, CDS2, MRPL12, CROT, PMAIP1, TRIP10, METTL1, NIT2, VEZT, KRT14, SERPINF1, SDC1, SERPINB9, SERTAD1, SESN1, TIMP3, SNRPC, LMNA, DPYD, TSPAN13, TDG, HAPLN3, CDC23, PSME4, NEFL, MXRA5, COPS3, TCTN2, IFITM1, TMEM50B, MYH11, CASP2, NDRG2, ITIH5, RRP9, MAFF, DRC11, ARHGAP1, TMEM45A, THOC6, TPP1, SELENOK, RBP1, TK1, MTHFD2, CCNH, MAGEA10, TMPRSS4, ARNT, PFKM, POP5, MYO1E, PTPN6, NME1, UHRF1, HERPUD1, CYB5R3, CCT6A, NAA25, GPR87, ATF7IP, TFAP2A, TMEM59, OCIAD2, RTP4, CDC50A, KRT6A, HIPK3, ANXA11, SELENOI, MAP3K8, FMNL3, NSG1, PRKAG1, RHBDL2, CYSTM1, A4GALT, PLEKHG2, SFN, MYADM, MCAM, TARS1, LGALS7B, FAAH2, EPHX1, PDLIM4, LYPLA2, GSDME, RTL8C, DCUN1D1, SLC35F2, CNPY3, SF3A3, CCNB1, DYNLT2B, P3H1, NAT10, FHL1, RIGI, FABP5, MRPL15, SMTN, TMEM237, DDAH2, XPR1, SRPK1, MEAK7, NOB1, PRAF2, ADIRF, PYCR3, PSMG3, C1orf210, EGR1, ZNF331, ZBTB16, PRRX1, MMP2, PLPP5, TRIT1, CCDC34, CSN3, MAPK13, UNG, DNASE2, OAS2, AMZ2, SORL1, NOPCHAP1, PLPP3, MSTO1, SNCA, PLBD1, MAGED4B, TWSG1, PIK3CD, EXOSC4, UTRN, ITPR3, SMS, TINAGL1, EEF1E1, LRP1, YIF1B, TOMM6, PACSIN2, PLAUR, TNS4, ROCK1, IDS, SNX9, SEMA5A, LGALS7, ULBP2, HEYL, COQ10B, HOOK2, NRAS, MAGEA3, KRT5, METAP1, PPM1G, SYNGR2, UNC119, LSR, DUOXA1, RGS10, CCN1, DSTN, RPS4Y1, SCMH1, NEMP1, SORT1, H2AJ, CRYAB, ERG28, SPRY1, RGS16, NUDT4, PDGFA, TRIAP1, ARL6IP5, PSPH, TMEM14A, NCAPD2, SLC33A2, GALNT6, HAS3, NCBP2, LEPROT, CCDC86, CDH13, ZEB2, SLC25A39, LAMA3, COL1A1, PKIG, TMBIM1, WDR91, CARS1, NUP62, PKP2, PFN2, EMG1, KRT13, CLMN, DBNDD2, ANXA3, AJUBA, HCAR2, MYL6, EIF1, PLXDC1, TCTN1, JPT1, FNDC3A, AFMID, TFAP2C, TSR1, NEDD4L, DSG2, IL1R1, USP5, PLGRKT, LAMC2, CKAP2, LTBP1, MARCKSL1, TOB2, BZW2, FSTL1, KRT18, XBP1, COL7A1, NAP1L4, KRT8, RPL3, RPL39L, GOT2, TMPO, BPHL, GAR1, PDK1, PTTG1IP, NR4A1, C2orf68, GJB6, PITX2, TNC, SYNE1, LTV1, TRIM14, SLC18B1, CHCHD6, SDC2, LOX, IFI27L2, CELSR1, PAICS, EPS8L2, EFNA1, DSC2, STAT3, FUCA2, UBXN7, SKA2, MECOM, ROGDI, CORO2A, MORN2, SERPING1, LAMB2, SBDS, AKR1C2, HOXB7, BHLHE40, RPL10, VAMP8, C4A, TOB1, SAMM50, PHYKPL, CD109, XAGE1A, POR, DLL1, VBP1, SLC17A5, FERMT1, TGFBR2, CCL2, ADORA2B, TFRC, CARD16, IL27RA, PCDHGC3, SMOC2, SERINC1, ECE2, S100A6, HPRT1, RABAC1, LTO1, SMARCAD1, AP1G2, DDR1, IKBKB, ZNF384, NBEAL1, CREB3L2, UGGT2, MYCL, MRPS35, SDK2, GFM1, CTNNAL1, TYMS, RBMS3, COL3A1, TMEM120A, DMAP1, GFM2, FADS1, RAP2B, TSC22D1, HLTF, NDUFA9, TARBP2, B3GNT5, CNKSR1, NMI, EMB, MRPL47, MT1M, NEDD9, NFIA, MLF1, SACK1B, SORD, PAM, DNAJC19, DTD1, MSH2, SLC33A1, PRR27, TUBA1B, DDX3Y, ARID5B, ITGB4, BDH2, STOML2, COMMD9, CTSO, DROSHA, SH3KBP1, DNAJA4, CALCOCO1, VAMP3, IQCN, CDK10, UCHL3, CXCL12, IER3, ULBP1, SAP18, IFITM2, PPIE, ABL1, GFUS, PEMT, PDGFRB, DNAJB1, NDUFAF6, CALU, MAPKBP1, IRX4, TMT1A, FAM117B, MSH6, ELL2, ANAPC15, MTF1, CERS3, DCTPP1, FST, KRT6C, STAR, TGFBR3, NFKBIZ, TMEM97, CZIB, WBP1L, RANGAP1, ARF4, SLC40A1, MACROH2A2, HSD17B8, GOLM2, ESRP2, TXNRD1, SOD3, IVNS1ABP, GATB, CRTAP, FBXW9, APOBEC3G, TBCCD1, CDK4, COL22A1, BCL11A, COL12A1, CRISPLD2, TVP23B, COL6A2, GSS, SRGAP2C, DNAJC9, XAGE1B, MFN1, RBMS1, ANKRD65, COQ3, SARAF, RSKR, ARL6IP6, KRT17, SLC16A1, ATIC, TUBA1A, MFAP2, CAPZB, CENPU, TOMM22, LARGE2, ZFP36, SLC1A5, ZNFX1, PLXNA1, SERPINB6, SYNPO2, AKR1C1, TMC6, NDUFB5, ADK, H2BC5, CNTNAP3, RHNO1, FADD, ETNK1, DST, GABARAPL1, CIBAR1, THBD, ASH2L, SLC2A1, CAPRIN2, PTPRF, CHD3, CD81, TCIRG1, C4B, S100A8, PHLDB1, MGME1, MMAB, AIRIM, HDAC5, PTRHD1, QSOX1, FXYD3, TM2D2, COA7, HSPD1, PRELP, OXCT1, TRIM29, RFC5, IFI44, MEAF6, CCDC107, ABHD2, IGSF9, RHOC, LAPTM4B, BIRC5, FAHD1, PARVA, NUDT14, C19orf33, WDHD1, HCAR3, CAPG, TXNIP, CAVIN3, KLF10, YARS2, SERINC5, LLPH, DCAF13, DUSP6, TOP1MT, PPP1R12A, MCCC2, COMMD2, SEC31A, RRAGC, KANSL2, NOL6, ITGB6, CALM1, GAS7, PRPSAP2, CCDC24, RPS27, SEC23A, TNS3, SARS2, BGN, KDELR2, MRC2, F2RL1, VSNL1, AKIRIN1, TIMP2, ENPP1, FDX2, GIT1, MAD2L1, C3, KANK2, USP39, RHOA, ADAMTS4, DDX47, APOLD1, STXBP2, ATL2, NUDT1, PIK3C2G, ANGPTL2, OAS1, FARSA, DLC1, IGFBP5, SLC25A25, VIM, FBXO2, XXYLT1, PTPRG, CCDC137, WDR77, ANGPTL4, PLD3, DDB1, CDH3, HMBS, SECISBP2L, HMGB3, BRMS1, GABARAPL2, MAP4, CCDC127, ANKRD10, ZYX, ODC1, LRP10, MCCC1, EDARADD, PDP1, BAIAP2L1, DAG1, TSPAN6, SRSF5, CNN3, RAC2, PAK6, HRAS, DNAJB4, MYL6B, PARM1, PPT1, NEDD1, TSPAN4, HSD3B7, SASH1, MIX23, FAT2, CYB561, CALML3, UBAP2, MAP3K4, IPO4, CIRBP, ACTA2, C1orf50, NDUFS5, PYCARD, SGCB, VKORC1, SULF1, GLRX3, LAMB1, DDHD2, PHLDB2, SHMT1, NICOL1, HS6ST1, RUVBL1, CLEC7A, SUPV3L1, ZBTB35, SURF2, MET, DDX5, COBLL1, KRT6B, TPD52L1, PPP1R12B, SLC7A1, SFXN1, GEM, STRAP, RPA1, GBP2, TATDN1, PAFAH1B3, GUCY1A1, ELF3, CDCA7L, MYL9, SLC1A4, ANTXR1, GNL2, POLR2H, UBE2E2, AKAP13, FTH1, MYCBP, SOX15, MYO10, PGAP2, PCSK5, PABPC4, B2M, BCL6, LRPAP1, CPM, PGF, YEATS2, GPS1, MAP7, CMSS1, FGD6, TMTC3, HAUS5, MRPL9, CTSL, SLPI, RAB38, TFCP2L1, AASS, ABCC1, SMAGP, PEA15, STOM, STAP2, LYPLA1, ITGA6, TSTD1, INSR, SKIC2, SMAD1, SOD2, MCM7, DSG3, MIER1, C3orf70, ESRP1, DLK2, B3GNT2, ITGA2, PERP, TNNT1, PFDN4, TPCN1, WDR54, MMS22L, PPP4R1, DAPK3, DEPP1, CMAS, NUDT16L1, SOCS3, M6PR, BAIAP2, DPH5, SLC2A3, JUN, PTMA, CACNB2, MCM5, LAMB3, PPAT, FZD6, SLC44A2, NEXN, ALG3, PPP1R13L, TRIM5, FKBP4, CST3, PAG1, LSG1, LPP, NHSL1, CALD1, PPIF, LY6D, RBM19, CBX1, PRDM1, INTS13, DTYMK, UBD, P3H2, TRIM27, MAN2B1, GRHL2, PLS3, MOSPD1, PLEKHG6, HSPB1, YEATS4, EPAS1, FXR1, PRKAR1A, RGS2, NELFCD, CFAP20, ZWINT, PRPS2, ATP2B4, SERPINE2, FOXO3, SELENOM, MGP, MGLL, OAZ2, MT2A, AIM2, ERRFI1, SRPRB, RCN2, TIMP1, ATAT1, IRF1, DDX60, KLK5, SAMD12, CD74, SKP2, NUP107, CHSY1, CYBRD1, TCF4, MDFI, MYLK, SNRPD1, MBNL1, PCSK7, CREG1, JUP, VSIG10, BRIX1, ANAPC7, SLC38A2, EBP, AKAP12, PPIH, PPP1R15A, FN1, UBA6, ANXA8L1, SYT11, NDUFS6, PSAP, CPSF3, SORBS2, PLXNB1, COL17A1, POLR2B, LBH, EXO5, OSTM1, ICAM1, OSMR, RPS14, MX1, DTWD1, ARFGAP3, C1QTNF2, DUSP1, DPY30, TNS1, FANCD2, LTBP4, DDIT4, NIBAN1, PTK2, ABTB1, SDF4, PRELID3B, DHCR7, ARL4C, SPTBN1, AXL, KCNJ15, PTP4A3, MLST8, EHD4, MPZL2, FDCSP, SNRPF, ABRACL, MRPL28, ZFAND5, RNF43, DCN, PEDS1, ATP1B2, TPPP3, TOM1, EFTUD2, NR1H2, AVPR1A, COPS7B, ABCC5, TMEM223, LAD1, CRIP1, SPARCL1, COL14A1, POMK, LIMA1, BTG3, NR4A2, GPCPD1, SLC5A6, THOC3, UTP11, GCAT, SPINT1, SH3BGRL, TENM2, IFRD1, DIABLO, SLC38A5, KLF6, IER2, CENPH, TTLL4, PRICKLE2, CBLB, PLIN2, S1PR3, CHD1, ACKR3, SHISA2, GJB2, FOXJ3, FKBP5, ANO9, ACTL6A, FNTA, NINL, EID1, RAB11FIP1, TKT, NPNT, ZNHIT3, SRL, PROS1, EXOSC7, SPINT2, CLCA2, ERGIC2, PGD, STX10, GLUL, RNF34, SLC2A9, FOSL1, EPB41L2, HDAC1, ZMPSTE24, CBLC, BRF2, LUM, RNF122, USB1, CCDC80, GTF2F2, MYL12A, CSRP1, TPT1, SLC39A4, DMKN, HSPB6, APEX1, EDNRA, HMGCS1, VPS13D, GLA, TACC1, ACTB, GJA1, OLFML2A, NR2F2, TSPYL2, MGST3, SHMT2, JAG2, UQCC2, EPS8, SLC48A1, CRIM1, SLC7A8, MCM3, TUFT1, SULT1E1, NOP2, EBF1, DDX11, NFIC, DDX52, PLA2G4B, FILIP1L, CLNS1A, SPON2, BCL11B, MYH9, PTHLH, COL5A1, PTTG1, SRD5A1, LTBR, PARP1, FLAD1, SLC2A4, DUSP2, LAMC1, ECT2, RBBP8, MED28, SUSD6, BACH1, TAF1D, SINHCAF, DSC3, BTG2, DPCD, N4BP2L2, COL1A2, ISG20, LSM2, MCL1, NRIP2, AGBL5, CPT1B, IGFBP7, C1RL, CTPS1, PDZK1IP1, MRPL36, LSM1, NUSAP1, CSNK2A1, TRIM59, RPSA2, CYREN, FSTL3, C8orf76, FOSB, TAF1A, CITED2, JUND, PAIP1, AMACR, DUOX1, CYRIB, ZBTB38, FAH, TNPO2, PKP4, ID3, TXNDC15, RPL37, ARHGAP8, COA6, BAG4, MEMO1, MED21, MRPL17, IGFBP4, PPP1R10, C1QTNF1, DPH2, SUZ12, PDLIM2, ZFP36L2, AREG, RNASEH2A, ISLR, NAA40, MEF2D, S100A16, RASD1, H3-3B, SERINC3, PELO, HIP1, MFAP4, GPX3, RELL1, CALM2, EHD2, EHMT2, ATP6V1B2, CETN2, CCNC, PPP1R16A, RIPK4, C6orf141, MRPL14, SLC4A3, MAGED4, POLR1C, COL4A1, PBXIP1, DDB2, TACSTD2, CAD, NUCB1, SENP5, NIPSNAP1, TPM2, TMEM35B, STMN1, MRPL51, FSCN1, MAEA, KRTCAP3, SPARC, JADE1, ID2, SGPL1, SELENOH, CSTF3, DPP3, SLCO1A2, SKP1, FTL, ANXA6, KRT7, GLOD4, ALYREF, TMEM254, CLDN1, DEF6, MGST1, LPCAT3, RSU1, CTHRC1, CCDC9B, SURF4, CCND1, SPART, CPQ, S100A2, SERPINB8, NFXL1, FANCF, PCLAF, SYTL1, PCNA, JAK1, CHRM3, DRG2, HMGN1, FNDC3B, NNMT, DHX36, KDM4A, PISD, NTHL1, TGFBI, NQO1, ZFHX3, ARHGEF28, MED10, HEXIM1, CHURC1, TIMELESS, SERPINB1, PHACTR2, VAMP5, TXNDC17, F2R, SERPINB5, PLAC9, PATJ, MYC, SVBP, ANXA5, TPM1, TBC1D2, TRIP13, LRRC1, SOX7, SEPTIN7, CPE, DPP7, UACA, NHSL3, CKAP4, GPR176, ITPRIP, TCOF1, AHCY, ACTN1, WDR74, MKS1, PER1, LGALS1, TRUB2, TUSC3, PPP1R15B, RFC4, CARD10, ECM1, PCOLCE, VCL, PSMD2, LDB3, S100A14, EIF2S2, COPZ1, MICAL2, ZFP64, CD151, RND3, PDLIM3, PUF60, NUP155, PDCL3, PJA2, MAGED2, ARHGAP10, KPNB1, WIPI1, ADD1, DPYSL2, PKP3, IFITM3, PLEK2, SETBP1, TAGLN, GPN1, MT1G, NUP93, CAMK2D, ERAL1, TP53AIP1, DUSP7, LGALS9B, RAB11B, LYSET, GUK1, WNK1, HIF1A, ARRDC3, METTL17, NME7, ATP1A2, CDH1, CLDN4, COL18A1, GLIPR1, IL1RAP, CD99, TEFM, RTKN, RPAP3, SERF2, ZNF385A, TLCD3A, PTPRZ1, FOXM1, RAB3IP, CDK2AP1, FRMD4B, SLC19A2, BRD2, MXRA8, WSB1, FGFR2, HOPX, ASPN, VSTM4, MRPS26, CDCA4, FIBP, EHHADH, HMCES, MFAP5, CDC20, COL6A3, IFT80, SHTN1, WDR70, PAK1, CBR4, PLBD2, CXCL2, DNAJC1, ERI3, C1R, MED8, CYTH1, PHLDA1, XYLT2, TLE3, RHOBTB3, WIPF3, TRABD, PALM2AKAP2, TERF2IP, HSPG2, FGFR1, CAVIN1, CALCOCO2, NFATC3, DDX3X, UAP1, EZR, IL32, SGK1, TNS2, CDCA7, CDKN1A, JMJD1C, RIDA, DERA, FOS, DNAJB11, MTERF3, FGFBP1, CFH, CRTC3, SERTAD3, TRMT1, CIMAP1B, APOBEC3B, ST14, HSPA1A, EMP1, PPP1R14C, CKS2, NIP7, ARLN, PDLIM7, SAMHD1, TP73, GFPT2, EPS15, DIP2B, G6PD, RHBDD3, GGH, ADCY3, EBAG9, LAMP3, GSTO2, MRPS12, MST1R, CCN2, FLNA, HDGF, IFI27, HTATIP2, KCNE4, CTSV, PRKDC, TLN1, SNRPA, PARD6B, KLHL30, TMEM53, RASSF1, NDFIP1, ARHGEF17, JMJD7, PIP4K2A, RMND5A, TMSB4X, TPD52, GLO1, ADAMTS1, HMGA1, SNIP1, AQP3, GSN, DNM1L, PSMD10, FAM110A, LHFPL6, CAV1, SSBP2, ITGB8, VAMP2, PALLD, TPM4, OAS3, NR3C1, ST6GALNAC2, EXOSC5, PLEKHG5, DGKA, SLC39A11, CCNB1IP1, APBB2, EHF, NRP1, MTCH2, ATP6AP2, IL20RB, NUPR1, SUCLG2, MAP1LC3B, RAB25, VPS33A, MRPS10, PMP22, GALNT3, GADD45B, ISYNA1, CCT2, ENTPD1, SORBS3, ATF3, LAMA4, TM4SF1, PHB2, TSFM, ISCU, UTP18, POLE4, CEBPD, PRSS8, CREBRF, APOBEC3C, PLEKHH2, HEXB, NXF1, STEAP4, COL4A2, ZBTB20, CASP1, MFGE8, CYP24A1, SBSPON, FOSL2, MSRB3, CCPG1, NUDT19, NAMPT, DTNB, GRB7, DENR, DKC1, CTSK, RAB31, WBP1, INMT, CDH6, MCM6, ARF1, EXPH5, S100A4, HBP1, HSPB8, TMEM106C, PDLIM5, ZNG1A, MMP1, PTEN, BACC1, TP53, FAM234B, IGF1, SULF2, THBS1, FBXO32, KIAA0040, MED20, IRAK1, CLU, TUBB4B, WDR43, ARHGEF7, ACSL1, CSE1L, EGLN3, KRT19, MTHFR, CCDC91, VSIR, CDCP1, UBXN11, TRAF5, CTSH, HDAC2, EIF4EBP1, BMP1, PLPBP, ACO1, P4HA2, RASSF6, SLC1A3, CXCL14, KMT5A, ANXA8, A2M, MAP3K20, PARL, AEBP1, NOTCH3, DEPDC7, ECHDC2, S100A9, DNAJA3, PRIM2, PTK7, PRRG4, TP63, SLC39A14, LAGE3, NUP37, ABITRAM, CSRP2, SIRT5, NAA15, KIF22, HEBP1, PPFIA1, PNRC1, RPA3, WEE1, IDH1, PDCD10, COQ5, PYCR1, SOX4
Column: 12903_2024_5284_MOESM9_ESM.xlsx-cluster2-Table_S3_Fibroblast-related_genes_in_CAFs_cluster2

Genes (2223): ITIH5, TMEM208, NDUFA8, MAP1B, PPM1G, HEXB, ETV5, PER1, IL18, SMC4, CERS3, MTX2, SRSF9, CAVIN3, ITM2C, STX12, EXOSC4, SEPTIN4, TIMM50, STARD9, SLC25A25, MAPK6, CCDC137, NIT2, CSE1L, FAM162A, DNAJC11, HDHD5, SEMA4B, CKS2, STOM, ADGRA2, TGFBR2, GOLM1, RTCB, ZNF331, RNF130, PDK1, TBC1D7, KDELR3, RAMAC, RCN3, ESRRA, PDRG1, COL18A1, RASD1, PISD, TES, PDGFRA, DYNC2I2, VCL, DBN1, CD248, COX8A, PMM2, EFEMP2, GSN, SETBP1, CD109, PMAIP1, EIF2S2, C1S, GFRA1, MCM7, ABL1, CAPG, SNX9, PMVK, TMEM176B, RRBP1, GNG11, PDHA1, FMOD, CDC123, POP5, FOSL2, LTBP1, TMEM43, NIPSNAP1, EMC6, SYNPO2, COL17A1, CSTF2, ELMO3, NME4, OSBPL2, OSMR, CKMT1A, UTP11, PCDH18, DNAJB4, CSF1, NAV2, NOC2L, CENPC, MEMO1, KDM1A, PAK1, IL20RB, TNFAIP6, ITGB1, NBPF9, VKORC1, MEAK7, PDZD11, IFI27, JPT1, SDR16C5, NIP7, SYTL1, ASAH1, CCDC86, COA3, PLD2, ID2, KRT18, ZYX, UAP1, SLC20A2, SMAD9, ZNF562, RRS1, BRCC3, POLE4, PHB1, MRPL12, ARRDC3, SECISBP2L, RARRES2, ZFAND5, UBE2G1, TNS1, LRRN4CL, GGT5, SSR2, NMRK1, DCP1A, ADPRS, ADRM1, BMP4, SYNCRIP, KIZ, BOLA3, SLC38A10, SERTAD1, GRAMD2B, KLK5, EMG1, EPS8L2, PLAT, PYCR2, ANGPT2, AVL9, HSD17B10, GCDH, CDC42BPA, RNF24, TMEM109, HSPA4L, EZR, CTSS, GABBR1, ECM2, VCAM1, CYBRD1, CIRBP, C11orf96, PSMA5, PRMT3, SERPINH1, ARAP1, PHF3, TSPYL2, SEC23A, YDJC, COL1A1, NME1, SPINT1, ARHGEF35, SESN1, KLHDC2, EIF3B, IGF1, H2AJ, CDH3, NOX4, ANO6, KCTD10, DUSP23, MAGEH1, ITGA3, CENPH, FILIP1, COX10, MRM2, FMNL3, PSMG1, SLFN11, BCKDHA, C1QTNF2, NREP, FOSB, ASPN, NANS, COL5A2, CYTH1, RRP12, ZHX2, PSMB3, MAP1LC3B, MLST8, AHNAK2, GTPBP4, PRKG1, FRZB, CMSS1, TIMCC, EPS15, SNRPG, CCPG1, MTERF3, PRELP, SDF4, WDR74, RUVBL1, LSG1, OSR2, FMO2, CIB1, HNRNPD, WWTR1, TUFT1, KIFAP3, TBX15, NUDT1, SRGAP2C, THBS1, CARS1, ZDHHC12, NINJ1, FKBP2, IFI44, TFE3, NID2, TRIM35, NSUN5, MIX23, EIF1B, HEYL, HPRT1, NELFCD, FANCD2, PLEKHH2, COL14A1, OCIAD2, FSTL1, SYNGR2, STARD7, TRAP1, MALL, FAM13A, FGL2, SYNGR1, DSC2, MSMO1, PDS5B, CENPW, LYPLA1, LSM7, SNAI1, MRPL28, TAP1, TPD52, SFXN3, NOP56, ACAD9, CD74, CDK5RAP1, TUBA1A, LDOC1, GASK1B, SYTL2, AK4, ZNG1A, POLR2L, TIMM17A, SRSF10, C11orf24, TRAF5, IL16, DERA, PRKAA1, BOLA2, TMEM47, FHL1, SLC40A1, NTM, ZNFX1, SULT1A4, SRD5A1, ATP5MJ, BRMS1, RRM1, TSPAN3, TXNDC9, TNS4, COL7A1, LEPROT, FXYD3, ESAM, UCHL3, LRRFIP1, LYPLA2, AIFM1, AJUBA, NCAPD2, TSPAN14, ARHGEF40, IDS, TMEM141, HSPB6, ENTPD1, PPIH, ITGA6, XTBD1, ATP6V0A1, BCL11A, PLPPR2, LPCAT3, CDCA7L, RAD21, TMEM205, PIP4K2A, BOC, SPSB1, TMEM45A, MRPL51, ARL4A, CAV2, FZD4, COMMD9, PATJ, MTIF2, GGH, SLC35F2, CD55, MAGEA4, ANAPC15, TNFSF10, PROS1, SAA1, PSMA6, LPAR6, ABHD11, AMOTL2, SLC16A4, LOX, EHD4, AP1M2, VIT, GJB6, EHF, NEK2, TBC1D5, BRAT1, POR, KYNU, BGN, MGP, EIF2B5, PDE3A, CKB, SEPTIN11, SCO2, ATP1B3, C1QTNF6, TMEM33, HIBCH, CRIP1, PRKAR1B, TUBA4A, SNRPC, TPCN1, IL1R1, CYB561, RAB3D, SPECC1L, KRT5, SETD7, F2RL2, MET, TACSTD2, SOWAHC, SSNA1, FAT4, PARD6B, NR4A2, MRPL37, MAMDC2, APOL3, PID1, PLPBP, SULF1, LGALS1, CREM, HRAS, PTPRS, COQ9, ISG20, PGRMC1, SMG6, FBXO22, FGD6, SAA2, LY6K, ACACB, ACY1, CCT6A, PLTP, SSBP2, FAHD1, RCE1, POLR1C, DNAJC1, AKR1B10, METTL5, VCAN, CLK4, VAT1, GALNT18, PSMG4, EBP, SPON2, RASL12, HSPB1, YBX1, GART, KIF22, MRTO4, MYCBP, PRSS23, NR2F2, TDG, SPRY1, MPDZ, SPARC, TOMM40, SNRPF, VAV3, NHP2, TIMM17B, PRAF2, RNASE4, NDUFB9, FAP, OSBPL3, CTSL, IGFBP2, STMN1, PDLIM2, TECR, ANXA5, GPC1, TLCD3A, SYNE2, GTF3C6, SAV1, P4HA2, ANXA8L1, GALNT6, CERCAM, MRPL41, ASPH, IL15RA, CDK5RAP3, SCARB2, ARHGEF17, FKBP7, NEFL, SMS, PACSIN3, IGFBP6, NTAN1, ACTL6A, RARS1, PLEKHJ1, KTN1, LMOD1, THBS2, FKBP8, P3H2, CD9, GADD45B, UBE2J1, TRIM29, C1orf35, DIABLO, CAT, AZI2, SDC4, INSR, ADGRG1, MRPS18C, NDRG2, IGF2, NDUFB5, CTHRC1, HTATIP2, COLEC12, TACC1, TKT, ILK, S100A4, HMCN1, CD24, SVEP1, LTBP3, EEF1E1, VAMP8, GLT8D2, MRPL15, DPP7, HMGCR, BST2, ZNG1E, COXFA4L2, MPHOSPH6, RAB8B, SLC16A1, GABARAPL2, PTGIS, GFUS, SNRPD3, NAA20, KLK8, IRAK1, NID1, FGF7, LMCD1, FARSB, TOMM34, CALCOCO2, IFT25, CHRM3, CGGBP1, ADRB2, APBB1, LAMTOR2, CYTH3, DNAJC19, SH3D19, PEAR1, C2, ZNF385A, BMP1, NDUFAF3, ACOT7, BUB3, DTD1, MAP1LC3A, WIPI1, PRSS8, GLUL, DUSP7, SH3BP5, ELOVL1, C6orf89, CD81, RPP21, PLIN2, LRP1, DPCD, DNAJB9, ZBTB20, BUD23, MAP3K8, GAS6, TRIM59, NSDHL, NUTF2, TRAM1, DUOXA1, NT5C3A, ZFP36, SQSTM1, MMP19, PHACTR2, MIF, TLN1, PNP, AQP1, TSHZ2, CLDN4, DNAJA3, LTB4R, ANP32A, ARRDC1, ARHGAP1, UQCRC1, GOT1, TPST1, RRP1, NUDCD1, MRPS7, METAP1, TSN, S100A2, PCSK5, AHNAK, PTHLH, FZD6, FGFR1, CTPS1, PKP1, GSDME, CFD, CPQ, ZCCHC24, ACKR3, TRUB2, GLTP, TRIM16, FUT8, ATP5ME, SPINT2, RCC1, UQCC2, MRPS17, TGM2, TRIP10, VEZT, CRY1, NOC4L, WDR77, BIRC3, COX7A1, REEP4, DKC1, MAFF, PDK4, POLR1G, RND3, TYMP, DCAF13, MMP14, ESRP2, SEMA5A, MDH1, GALNT11, NBPF15, ISLR, PUM3, TNFAIP8, GMPS, IER3, TIMM8B, ACTR6, MICU1, FAM117B, ANTXR2, ROMO1, NOSIP, FERMT1, GADD45GIP1, HARS2, NFIL3, PRKAR1A, MFAP2, TENM2, RFC2, DUSP14, GJB3, DTYMK, RPL26L1, KIF21A, ZNF333, MAN2B2, NET1, CCND1, KLK10, SASH1, ZFP36L2, DDT, GOLIM4, SLC39A14, DPH2, STOML2, CTSV, INAVA, COG4, KRT8, COL4A2, COL12A1, NDUFB2, RMND5A, RNF144B, AKR1C2, PGM2, PPP4C, MICALL1, TPM2, TNFRSF21, NPDC1, SSPN, OMD, C1QBP, ZNF626, EGR1, DCN, FLNB, OLFML1, TNFAIP1, PCOLCE, BNC1, VBP1, NTRK2, NFIC, TMEM134, VIM, POLD2, H2AZ2, STYXL1, IFRD1, CHCHD5, ANXA6, VSTM4, INO80C, BOLA2B, DSG3, PDHX, CCDC80, ATL2, PDE5A, RRM2, PPP4R1, ZBTB16, TARBP2, PFDN2, TSPAN13, SNED1, KRT15, SP140L, AKT3, NOP10, PDE4DIP, MX1, DEDD2, USP5, SOCS3, CZIB, UQCR10, CDH1, ADORA2B, EIF2S1, NUDT16L1, SNRNP25, TRIM14, TNFRSF25, MT1X, PCMT1, PTGIR, SLC39A4, EBF1, CCT7, NNMT, DSG2, TP53I11, EGLN3, CDK7, ANKRD28, MRPL46, SELENOP, CLEC2B, CTSO, TCEAL3, ZNRD2, MRPL38, HNMT, HMBS, HSPA1A, CHRDL1, TMEM176A, GPN1, KLF4, RHOA, MTHFD1, MCRIP1, TMEM35B, TMEM154, AK2, TGFB1I1, NOL3, NCKAP5, LTBP4, CYREN, EPHA2, RHOBTB3, C1orf21, STAP2, CCT4, RABAC1, ARNT, MCM5, ZEB1, AVPI1, GNG12, NAPRT, NDUFA10, FAM110A, LAD1, CREBRF, COL4A5, SERPING1, CCL2, RAI14, COL8A1, BCAP31, ETHE1, SYTL4, MOV10, B3GNT5, ALDH3A2, HIP1R, CRYAB, C1orf210, AKR1B1, PDZRN3, SEPTIN8, SH3PXD2B, ELAPOR1, CALML3, NQO1, AMZ2, PDE7B, TMEM98, ALS2CL, SLC39A13, METTL1, UPP1, PMP22, MRPL52, ZMPSTE24, CCM2, GPC6, TMPO, RBMS3, GSS, IL1RAP, MYO10, MPZL1, MRPL49, EXOSC1, TXN, PARP1, CA12, PALLD, ATP5MK, MRPL13, FAM13C, NSFL1C, PTRHD1, AHCY, BMAL2, AOX1, COMMD8, CCN2, ITM2A, FAT2, H4C3, TMA16, CKAP2, KANK2, DST, RAB34, SEC11C, MCM4, UTP18, ERGIC1, MRPL58, ARL6IP6, COL6A1, GNS, BAK1, DPYSL3, PQBP1, TPMT, RAB3IP, CYB5R1, HEG1, DNM1L, FUT2, ESRP1, HERC6, MGME1, F2R, MRPL1, RHOD, IQSEC1, SERPINB9, RASA3, FADD, H6PD, LOXL2, VAMP7, RUNX1T1, RNF7, ABCA10, FBXW7, PCCB, PUS7, ABCC9, SLC41A2, RRP9, STON2, NBPF1, CC2D2A, RHBDL2, EREG, IQCN, MAL2, SET, IRF1, MRPL2, TMEM69, ERBB3, GSTM2, RHOT2, MRPS23, PXDN, MYL9, TXNDC15, MMAB, TTLL12, LSM5, TBC1D2B, PPP1R14C, DGKA, CRTAP, NUP62, SLC7A8, CTSF, BDH2, SKP2, PSMB2, FARSA, PAFAH1B3, C3, PNMA1, CS, PCMTD1, BRIX1, SELENOM, PAM16, MSRB3, MRPL17, OSBPL5, ITPRID2, IFITM2, EGR3, ARSB, UCHL5, CHD7, HSPB8, PJA2, CPXM1, PTPRF, BPHL, CIAO2A, COPZ1, LAMP3, RUFY3, PLEKHG1, CLDN1, LUM, WDR54, CNKSR1, IMPDH1, TARS1, CCAR1, DIXDC1, ATP1B1, HSPE1, PCDH7, TFAP2C, SMARCA1, ACAA2, NR4A1, ICAM1, TP63, LPP, LRP10, FLAD1, CHCHD7, PIP4P2, FARP1, KRT6C, PDZK1IP1, UQCRH, PSMB7, RECK, TNFRSF6B, NDE1, SERPINE2, RNPS1, UTP4, SERPINF1, NUBP2, AQP3, LAMC2, LEPR, ACSL4, PTDSS1, ACO1, CD99L2, HDGF, RPUSD3, TNS2, NDUFS1, SUMF1, FKBP10, POSTN, F11R, MTSS1, JAG2, HMGCS1, GRHL2, MRPL11, GSDMC, EBNA1BP2, MXRA5, SLC9D1, LTBP2, RBMS1, PCDHGC3, EHD2, UQCC4, SGIP1, PFN2, LRATD2, PARL, HMOX2, RBP1, CNTN4, COPS9, PELO, C1RL, ABI3BP, MRPS18A, RGS16, EXOSC7, AAGAB, MRPS5, TMEM263, PUF60, OAS3, FKBP3, TFCP2L1, IVNS1ABP, NCK1, KRT6A, HMGB2, PLAGL1, LAPTM4B, OAT, DAB2, TPD52L1, PHC2, CALCOCO1, GPC3, PDCD4, USB1, CFAP251, TRIB2, RBBP8, SLC25A39, STEAP2, TNFRSF10A, SFT2D2, INTS13, MRPS33, MAML2, MAGED2, PBX1, RAB31, BORCS7, RASSF1, FGFBP1, SEC24D, ERG28, EDIL3, AURKAIP1, CIMAP1B, PEDS1, LAMA4, SPTBN1, FILIP1L, TMEM79, TWIST1, MRPS9, APOD, ZC2HC1A, MCL1, IGFBP5, NOP58, GLI3, NEU1, PLXND1, EFNA1, PKD1, MGST1, PHGDH, NUDT5, ARF4, SURF4, CD302, LGALS3, MICAL2, FN1, PSME2, MGAT1, NIBAN1, ITGA2, PSME3, BNIP3, TCEAL8, PLEKHF2, TMEM115, FUCA2, SEC22B, ADAM33, RTN3, KRT13, LAMA2, FIBIN, YIF1B, MYADM, TRIM28, TRIP13, DRAM1, LGALS7, CAB39L, NISCH, RIOK1, EMP1, RBPMS, MRPL4, LASP1, IFNGR1, CMTM3, RAB5IF, BEX4, CCT5, IGFBP4, LIMK2, DIAPH1, COX7B, IKBKB, GNAI1, PKP3, EFHD1, SURF2, SPON1, TMT1A, USP39, TFAP2A, PITX1, TSC22D3, EDNRA, NDUFA7, JMJD1C, MCCC2, DMKN, MTFP1, NOP53, PRR5, MAP1A, KRT6B, SNRPA1, ALCAM, POLR1D, IDH2, ECHDC2, NUP88, SRPK1, TP53AIP1, WDR12, CYRIB, PEAK1, COA6, CLEC7A, PLOD3, ZEB2, KLF5, SERINC1, IGSF3, RPP38, COX5A, G3BP1, SERINC5, CD276, PDE4D, UGGT2, EPHX1, CXCL2, SLC7A5, JAM2, ARHGAP10, NEXN, ALDH7A1, NAP1L4, FTSJ1, PIGR, SYNE1, PDCD6, PKP2, MRGPRF, RCN1, NUCB1, CKMT1B, PARVA, ADK, CBLB, PYGL, MRPL42, YARS2, TOMM6, KIRREL1, CSTB, RAB25, ELOVL5, FAM110B, ERO1A, RIN1, DPY30, SLC66A3, TMEM140, TCF4, TSPAN5, UQCC3, PET100, HOOK2, GJB5, FOXP1, MIMS1, TMC6, CALU, GLA, RPL37, MRPL50, EBF2, PCF11, C1R, SORBS3, EXOSC5, TIMM13, GRPEL1, HSD17B11, TTC28, TM4SF1, FSAF1, CD68, SNURF, TOMM22, GPATCH4, RPS6KB2, ODC1, EIF4EBP1, ZBED6, ATP5IF1, DDR2, ETS1, PDGFD, YKT6, CD58, PSMB9, OSBPL9, FSCN1, SMUG1, SORD, KRT14, SRPX, FGFR2, NAAA, ATP6AP2, AGRN, DBI, COMTD1, TBCA, FNIP1, FABP5, FDPS, ABCE1, SLC7A1, FYCO1, FH, CD99, NRAS, MSC, FKBP4, PDCL3, BHMT2, AASS, PTPRG, WBP1L, GALE, CREB3L2, NDUFA12, GAS7, CROT, SNRPB, HSD3B7, DUOX1, PCLAF, S100A14, SAMHD1, NRP1, PLPP3, ATIC, PKIG, SLC43A3, VGLL4, GLMP, PLEKHG2, S100A8, PSAP, FNDC3B, SQOR, TRAPPC1, HOXD11, GNL2, LSM2, GNA15, CALD1, PLBD2, ACVR2A, SORL1, CEP170, PIM1, CLMB, PRPSAP2, TMEM50B, KRI1, PGF, VASN, MAOA, FCGRT, CCNI, PRCP, ANXA3, NHSL3, FADS1, COL4A1, PTPRZ1, POLE3, CRABP2, NT5E, KPNA2, DDAH1, PTGES, COQ4, EIF3D, BLCAP, KLF9, ATXN2, DDX47, ATP5MC1, RGS3, TK2, RTKN, RNF146, CARD16, STXBP2, ABRACL, GRWD1, CAVIN1, EPGN, PAM, MRPL23, RBM47, GM2A, ACTA2, TSEN54, MAEA, TMX3, NR4A3, DHCR24, CELSR1, CLCA2, DUSP6, CPED1, RASSF4, SDCBP, AIG1, CYB5A, ALG3, PYM1, PSAT1, DRG1, JUNB, TCEAL9, GPNMB, RCAN2, DHRS1, LEO1, CTNND1, NDUFAF8, MRPS30, BLVRB, RMDN1, PLXDC2, GOLPH3, SUSD5, NMI, GPX8, PRPF4, TK1, COL1A2, RGS2, ITGAV, SLPI, RGMA, ZNF106, RNF141, CST3, ST6GALNAC6, GTF2F2, PSMB10, HTRA3, STK38, VSNL1, COL3A1, GLOD4, PRMT1, MRPL47, FBLN2, DPYSL2, SHTN1, EIF3M, UPF3B, ETFA, MST1R, PAPLN, LPAR1, DSC3, CPSF3, RIPOR1, C19orf33, MED10, PIEZO1, PRKAG1, KRT19, SNW1, ENPP1, BAIAP2, SFRP2, CREG1, MAP1LC3C, DNAJC9, KRTCAP3, TMEM101, NOVA1, TOP1MT, CDC6, GHR, AP1G2, IL13RA1, SLC2A3, MME, PHLDB1, TMEM119, TMEM248, CSGALNACT1, EXOC6B, PDCD10, EFTUD2, HCAR2, FXYD1, MRC2, HMGA1, ARL6IP5, GIPC1, CALHM2, SERINC2, C1QTNF1, ADAMTS4, CBR1, ADAMTS2, YPEL2, SLC2A1, ZNF593, FERMT2, MRPL18, RCC2, NUDT14, COX6A1, ATP6V1B2, SMOC2, MMP2, MRPL27, LHFPL6, TPP1, DSEL, SHMT2, DDB2, EIF2B3, TCF7L2, JAGN1, EMP3, PLEK2, TMX4, PPME1, PPA2, UBA6, DNAJC2, GPSM2, PPP1CA, AOC3, OPA1, SH3KBP1, COL6A3, MXD1, PLSCR4, PHPT1, CKS1B, ATP2C1, STIM1, HIF3A, C7, LAMB2, DAAM2, ARHGAP8, S1PR3, TGFBR3, TOMM5, PRRG4, NDUFC1, STIP1, NUP107, MPZL2, LAMC1, GLG1, PDLIM3, TIMP3, PABPC4, CCT3, MITF, PSMD13, FLOT2, AFF4, DDX17, ARID5B, MRPL3, COL5A1, RNF126, HCCS, NDUFB4, MBNL2, GOT2, NFIA, LTA4H, S100A16, EIF4EBP2, PTPN3, ZBTB38, MFGE8, NDUFA2, SINHCAF, DDX39A, HSBP1L1, TCF12, SLC38A1, GPR176, LGALS7B, LAMB3, ST14, KIAA0040, VAMP5, ADAM15, EPB41L2, HSPA4, IGFBP7, NELFE, FASTKD4, PRICKLE2, APOBEC3C, TRMT1, NOL11, HAPLN3, GLRX3, NIFK, ELMO2, SGCE, ITPR3, SOCS2, CYP27A1, RAE1, HINT2, CASP6, CLNS1A, C12orf75, GUCY1A1, MRPS28, ANK2, SLC3A2, DIO2, PSMG3, NECTIN1, FBN1, FAM114A1, MAD1L1, DSP, NIPAL3, HSPBP1, SAMD12, PMPCA, GFPT2, NEGR1, GSTT1, IDH3A, SNRPD2, PRMT5, TSPO, SF3A3, KARS1, PODN, PSMD2, SLC22A23, NT5C, DCAF8, SLC25A5, GABARAPL1, PRDM1, CEBPD, TPM1, CNN3, SFRP4, PLXDC1, LRRC1, CD320, AXL, GLIPR2, ANXA8, DCTPP1, EIF4G1, OLFML2B, YARS1, SACK1B, IFT52, MFAP5, HMCES, PYCARD, MAPK13, KANSL2, GTF2I, PNPLA4, LYPD3, ARFIP1, SLC31A2, PTTG1, PXDC1, EIF4E2, MRRF, SERPINB5, INTS7, NDFIP2, TNFRSF12A, ITGB4, MRPS10, SYT11, CLIP3, WIPF1, SARAF, PPP1R14B, THBS3, USP11, C1orf198, FRMD4B, PLXNB1, TPPP3, NEDD4L, VTA1, SOD3, CAMLG, DAPP1, NUP93, HIPK3, PRXL2A, F2RL1, PLD3, ABCA8, PSMC1, NDUFS5, AIM2, CIAPIN1, ADD1, UNG, KPNA1, GAB1, CLTB, ST3GAL1, POGLUT3, COL15A1, FBLN5, CFH, POLR2D, COX7A2, PERP, NOTCH2, PTTG1IP, PLP2, JUN, TOM1L1, DUSP11, HDAC5, HAS2, NUDT15, MGST2, ZPR1, S100A9, EPS8, CSGALNACT2, TMBIM4, APP, UMPS, CSRNP1, BICD2, ARPC5L, DCXR, CLSTN3, SERINC3, DPP3, FUNDC2, MOCS1, PSMD14, CYC1, MT1E, THBS4, GLRX, SKA2, CD82, RPA3, ANKRD10, PRELID3B, NFATC4, PA2G4, NBL1, HERPUD1, TIMM10, PLPP1, DDX56, WDR43, ENG, BOP1, UCK2, LAS1L, KDELR1, SGCB, SLC2A9, MTR, PAICS, CRISPLD2, BNC2, SLC39A11, SSH3, RNASEH2A, SAMD4A, ITGB6, ANTXR1, NDUFB3, ADAMTS1, MCCC1, GDI1, MYLIP, SLC50A1, RAB11FIP1, ADCY3, ATP6V0B, IDH1, CDC23, WDR91, COASY, ECT2, CNRIP1, SDC1, IPO4, IPPK, GJB2, PTEN, SNRPN, SCD, TBC1D2, DLC1, NAXE, EPB41L5, NMRAL1, BZW2, AKAP13, KDF1, ECM1, DDR1, MRPS35, MRPL21, HCAR3, SOX7, FIBP, ST6GALNAC2, AHSA1, GPX3, JUP, SQLE, BLOC1S2, EID1, HBEGF, CCT2, POLDIP2, LRRC32, IMPA2, JMJD7, DDAH2, GLIPR1, PRPF31, TGFB3, PLA2G4B, NSUN2, AREG, TXN2, STX10, AKAP12, CHMP4A, AEBP1, ORMDL2, ZNF460, CDH13, ZNF655, TRAF4, IL6, NOP16, MRPS15, RIPOR3, RUNX1, LYZ, TWSG1, CERS2, AFMID, SERPINB13, HSPG2, JADE1, PDGFRB, NDRG1, MFAP4, MZT2B, AGA, TRAK1, HMGB3, CTNNAL1, TRAPPC4, PIN4, PCNA, MCM2, OSTF1, HTRA1, TIMMDC1, PSPH, IL6ST, FOSL1, RALA, TSTD1, PPCS, SPOP, BID, KRT16, MAP7, MEIS1, NFIB, ANGPTL2, THOC3, PDGFRL, ITPA, CYP1B1, ERLEC1, APMAP, CYSTM1, SH3BGRL, C4A, ENTPD6, MTCH2, LAMB1, PWP1, ATP6V1H, SPART, IMP4, TIMELESS, TSC22D1, GLT8D1, FXYD6, STARD13, STING1, GSR, MFSD2A, MYO19, LLPH, ZNF362, CHSY1, SNRPD1, FAS, CDCA4, WDR18, HDDC2, RUVBL2, SOD2, AATF, SULT1A3, MSRB1, SYK, LRRC8D, CD63, IGF2BP2, AP1S1, TSFM, ZNHIT3, NOPCHAP1, MPLKIP, ITGB5, ADSL, NUPR1, GPR87, GUCY1B1, RIPK4, CPE, RAB38, UFD1, PPIE, MRPL14, SARNP, CBLC, GCAT, RNF144A, GALNT15, BACE1, PEA15, MDH2, HES2, TUBG1, SLIT3, MBNL1, SRP68, PSTPIP2, A4GALT, SMYD2, SACK1A, TPRKB, RAP2B, ZHX3, ELN, LAPTM4A, UQCRQ, PEMT, RASSF7, TMEM204, KLK7, KCNE4, HBP1, STEAP1, GALNT3, POLR2G, SRPX2, ISCA2, PHYKPL, SBDS, SIAH1, KRT17, ASB13, TXNDC17, MTHFS, HMGCL, SPRY4, CDH11, ABCF3, TFRC, CLEC11A, VDAC1, ID3, SLC2A10, SGK1, BAIAP2L1, MCM3, CDK2AP2, ATP5MF, MIEN1, RANGAP1, MROH1, FOXN3, HOPX, SLC17A5, ABCA6, EFEMP1, SFXN1, NMT1, CXCL12, CNTNAP2, APOL4, RANBP1, GBP6, DEF6, EDNRB, COX17, RHBDF2, P3H1, BRD8, ITGA1, NBPF14, NUDT19, S1PR2, COL16A1, ADD3, MAP3K13, UTRN, FRMD6, BMERB1, NUP37, TXNIP, JAK1, DYNLT2B, LSR, CAMK2D, A2M, NAA10, PDLIM7, NSA2, NCBP2, MRFAP1, CMAS, NOP2, NXF1, EFNB1, SAMD9, LSM4, SFRP1, ATP6V1D, RHOJ, SPARCL1, CASP1, PLAC9, CNDP2, BCCIP, CCT8, LRG1, FBLN1, CLU, COL6A2, PPP1R13L, C14orf119, SLC1A4, TSR1, TTC3, DPT, RTL8C, TRIM22, UBL3, CHMP4C, RIOK3, SELENOT, ACAT2, CEP126, FOS, GMNN, CSTA, WSB1, CPA4, THY1, C4B, SOX15, CEBPG, CHRD, SMIM3, CHN1, FBL, CDCP1, PYCR1, RPA1, ABCC5, NDUFA9, SELENBP1, FOXO3, CA2, ERAL1, MRPL48, UGCG, UBE2E2, MAN1A1, CENPN, LSM3, AIDA, CXADR, ARHGEF5, CHCHD1, ABT1, BBS5, FADS2, NDUFS6, TRIAP1, EGR2, PIM3, TNXB, NCAPH2, EPHA3, ITGB8, CD34, GEM, PPIF, LAMA3, CRTC3, KCTD20, ZBED1, BCS1L, GGCT, UBAP2, H2AZ1, OAS1, PRRX1, MRPS22, TNFAIP2, BTG2, APTX, DTWD1, COX16, LSP1, PSMD1, DNAJB11, DTX2, ZNG1B, IRF6, FNTA, NFKBIZ, RORA, ETFB, MRPS34, PNRC1, POLR2I, SEC31A, CELF2, INMT, PPP1R14A, SLIRP, TRAM2, PSMD12, PFKP, AIMP2, CTSK, PDLIM4, IRAK3, CORO2A, ANGPTL1, LGMN, TSPAN4, IL32, HDAC1, ALDH1A1, UACA, FKBP9, CCN1, ANPEP, IMP3, ABCA9, BNIP3L, LYAR, MRPS12, SH3RF2, GYPC, GBP2, ARMCX3, EIF6, SLC19A2, ETS2, NHERF1, TUBA1C, RUSC2, SAT2, PLA2G2A, ZNF83, KDELR2, TM2D1, ZDHHC9, PPIC, SFN, SLC38A5, THBD, SHMT1, PALM2AKAP2, CLK1, TIMP2, POLR2H, PROM2, TAGLN, SNRPE, TFPI, PPP1R15B, PTK6, JAM3, GINM1, OLFML3, RRAGC, DEPP1, GOLM2, MRPL36, SDC2, FNDC3A, MXRA8, RGL1, PSMD10, NEK9, HMGN1, DAPK3, TTLL3, MAPRE2, SUSD2, TNFRSF14, SEC23B, COPS5, LY6D, B4GALT2, OAS2, TIMP1
Column: 12903_2024_5284_MOESM9_ESM.xlsx-cluster3-Table_S3_Fibroblast-related_genes_in_CAFs_cluster3

Paper: PMC11744874
